Paper: PMC12862856
Source: Rummagene, which extracts columns of genes from supplementary tables. Genes are given as human symbols even where the study used another organism, and not in the table's order.

Column: TACS_A_2620255_SM1666.docx-4-Gene
Genes (13): MT-ATP6, MT-ATP8, MT-CO1, MT-CO2, MT-CO3, MT-CYB, MT-ND1, MT-ND2, MT-ND3, MT-ND4, MT-ND4L, MT-ND5, MT-ND6
